Gene lists read by software from the paper's tables and supplementary files (Rummagene). Names were converted to human gene symbols, whatever the organism studied; row order is not kept.

Genes (2045): TBCB TRIM58 IARS1 DHX15 NUBP1 WDR1 PPP2CA CCAR1 OAT PSMC2 MFN1 CMAS SPTLC2 SKIC3 PRPF8 CSTF3 MORC2 DEK CTSZ SRRT PITPNA CDKN3 SMARCC1 ANP32A RPL17 ZNF598 TOR1AIP1 NUDT16L1 POGLUT3 PAPSS1 P4HB TSEN34 ARHGAP35 XPO1 PDIA4 ACAD9 NIPSNAP2 MRPL44 SMARCC2 TRAP1 RPL27A CCND1 PACSIN2 PCMT1 APRT MACROD1 GPT2 NCBP1 MCMBP POGLUT2 CYRIB FH HSPBP1 DYNLL1 SMC4 PSMA1 LRRC40 TACC3 RUVBL2 NANP TOP1 LRRC57 ARHGAP29 ANXA7 MDH1 RACK1 PGLS C3orf38 ROCK2 LGALS1 ACTL6A HARS1 NSUN2 WIPI2 MTHFD1 DYNC1LI2 NDUFB11 SART3 EIF4B EIF4G3 NCAPH NUP93 SCARB2 RBM5 MYH10 VDAC3 SLC44A1 WDR77 APMAP ZFR MYO1B ITGA6 SMC1A ANXA11 INPP4B WDHD1 ANKHD1 CLIC4 GFUS TK1 FADD BOD1L1 VBP1 RPS17 NGLY1 SFN CLPX GFM2 CDK11B SBDS ACOT9 FASN ATAD3B MCM10 LARS1 SPTBN1 POTEJ SMAD5 RAB14 KIF15 HNRNPDL U2AF2 RPRD1B RRS1 CMC1 PLCB3 MECR ANAPC4 PSMA5 NPLOC4 ANKLE2 RCC1 UBE2E1 PALLD RBMS2 RPL4 CRELD2 FBXO11 NDUFB7 RPL12 NPM3 ANKFY1 ACSF2 CDC16 RAC2 DECR1 NEDD4 PLXNB2 RAE1 CTSL ZC3H4 SAP30BP GTF3C4 RPA2 ASAP1 RDH11 CALR YWHAE GCN1 PAK1 NEMF LDLR MBD3 DLAT ATP5PD SERPINB6 METAP2 NT5DC1 ITGA3 SEC31A SMARCD1 SLC25A3 CYB5R1 EIF1AX DGKH EEF2 RANBP9 EI24 CCAR2 MTREX PSMD9 EEF1A1 CDCA2 HAUS7 CTSC POLD1 KIRREL1 PDIA3 USP10 ERH CASK RO60 UBE2Z GFER HSPA4 CLTC LPP HK1 SNX8 MIEN1 RHPN2 NDUFA5 NES ECE1 FARSB HADHA TOX4 ALDOA FOLR1 ABHD10 CDC37 PSMD12 PPIF QRICH1 MMS19 WDR5 PTBP1 UROS MRPL1 MRPS5 CTSA PIK3C3 IGF2BP1 DDX56 ERCC2 NCOA5 AP2M1 EEF1G YARS1 PSMD1 GRSF1 RBM4B CSNK2A2 DNM1L RPL32 OGA AGPS PSME3 CASKIN2 PDE4DIP SLC25A6 SPARC MTX1 MIF AK1 PLK1 GSK3A DUSP3 RPS11 SUPT16H ANLN PRP4K EIF3I SPR NAXE CCT5 ELOB G6PD FASTKD4 DCTN4 HSD17B10 SLC30A7 RSL1D1 PLG DARS1 SOAT1 XRCC6 TMED7 RTRAF PUM3 PAXX DDX39B ZBTB10 TUBA1C GLRX5 EIF1 PDCD6IP TUBA4A NUP160 SLC25A5 FKBP1A VCPIP1 BAZ2A HNRNPU UNC119B BANF1 MCM3AP TMED5 MTX2 FSTL1 IFT81 RNH1 EIF3D RPL10A NME3 FKBP15 RCC2 AAGAB MMAB DDX17 UBE2S RPL7A EHD4 SAR1A CASP6 RFC3 KRI1 TXNDC5 MVB12A RPL5 CNDP2 C3 SSRP1 EIF2S2 TUBB3 UHRF1 PSMC4 CPSF4 RNPEP ORC6 KPNA4 GUK1 LAMB1 NAA50 PDF NDUFA8 CSRP1 SART1 ANKMY2 ZC3H14 CUL4A ANXA6 PKM PTGES3 NOSIP GLRX3 WTAP HSPA9 GEMIN5 GSR COG7 POLD2 QPRT MRPS7 UGDH SEC24D ZMYM2 DHX38 PPP2R5D NAE1 FUBP3 LLGL1 FAS DBR1 PRRC2C DNAJC3 RPS21 STOM HNRNPR LUC7L2 NELFB VAT1 OPA1 HDGF MAP4 AXL ZYX GPATCH8 TCAF1 DAB2IP AGL KPNA2 UPF2 LIN7C POLR1G TPI1 KCTD5 STAM TSSC4 TRIM26 ARPC1B CTBP1 PBK RPS8 DNAAF5 TM9SF2 SNAP23 FKBP9 SMARCA5 LUC7L3 PSMD5 PPP2R1B CAD KLC1 MED29 TAGLN2 APEX1 TRIP4 TRAPPC9 GSS TUBB6 ETF1 ACAA1 RRBP1 EFTUD2 NT5C PLIN3 GNAO1 FLNB TOMM34 PTCD3 NIBAN1 RAI14 NUP155 ILKAP HLA-B ARCN1 TP53BP1 BCKDHB UAP1 MAVS ATP6V1C1 COPG2 SEC23A SRGN CNP PWP1 USP14 GFRA1 PSME3IP1 TLN1 WDR74 ALDH9A1 CAMK2D BPNT1 CAPZA1 COPA CD40 PPP1R7 SPIN1 UBR7 NAT10 HSPA14 FSCN1 FTSJ3 SFPQ HNRNPA0 ATG4B AAAS SUCLA2 TAF15 NDUFS5 RFC1 COPB1 GPKOW NOP56 YTHDF2 UQCC2 DDX49 PYGB PRMT1 PFKP SNX6 FANCI NCAPG CEBPB THOC6 NONO DNM2 THOC1 CKB UBE2O CLUH DFFA CD55 RPLP1 ATL3 EIF3G NARS1 BAG2 NPEPPS PLRG1 ARPC5 MYO18A NUP188 CLTB VPS8 PLAUR TBCE SUPT6H ECHS1 KLC4 TPRKB RPS3 MED17 ERO1A CHCHD4 DNAJC11 CHCHD10 PPT1 ZCCHC8 BZW1 TPM4 ACO2 PITRM1 KIF1C AKAP9 KIF5B STX12 PSMD4 PPT2 PRDX1 ADGRG6 GLUD1 GALE KPNA1 DUS3L MTA2 HNRNPUL1 LY6K TPMT LMAN1 H3C1 NANS RHOG SERPINB8 GPHN JPT2 HSPD1 THOP1 THUMPD1 GNAI2 AP3D1 MAP4K4 CPSF6 CAST WASHC4 NUP210 ATP1B3 EPB41L2 GRWD1 CORO1C USP11 HLA-A TUBG1 MVD SELENOF TIGAR GMPS IDH2 RAB18 EGLN1 RAB35 NDC1 GOLGA3 CMC4 SEC13 RRP9 MRC2 MCM7 NAA15 RAD21 LENG9 PTK2 RAD23B ANAPC7 EIF3K TCERG1 QNG1 MCAM ECPAS C17orf75 GNL3L DNAJC9 BRAT1 PYGL IRF2BP1 ELP4 EML4 COMMD3 CTR9 COPS7A BCAT1 RPL10 SFXN1 NOL11 TIPRL POR PSMA4 SUPT4H1 PTPN1 ANXA5 G3BP2 GPX8 GRHPR PZP CACYBP SPTLC1 RMDN3 TARDBP ZNRD2 GOLM1 DHX57 YWHAG PCM1 UBR5 ARHGAP12 UBE2V1 IPO9 YWHAZ SMPD4 CLASP2 HDLBP POLR3F LARP1 RAD51C PBRM1 OSTC HSP90B1 GNAI3 MRPS27 NHP2 HK2 HUWE1 YWHAH HNRNPL POLR2B GAPDH DCTD PDCD11 HSD17B12 CTNNA1 OSBP DNAJC10 PAICS CDA BAIAP2 AGO2 ELMO2 TTC1 PDCD4 EXOSC1 RNMT FBXL18 RRP12 NFYB SUGT1 HMGB2 PCBP3 SRSF9 SDHA CCT8 STAU1 CRYZ IPO5 RNASEH2A USP4 PTBP3 COX19 HMBS ACSL4 DDX47 DNMT1 QRSL1 TRMT112 UBE2R2 RANBP3 KIF23 MYL6 SORD DHPS SRI MAPK1 SLC4A1AP PPME1 UBAP2 HNRNPH1 VCP FAM120A STXBP2 RAD50 OLA1 CD81 COLGALT1 CHD4 CDYL SEC24B PHB1 NDUFV1 GPI MAPK14 MRPS9 SF3B3 MYBBP1A SRPRB RASA3 EIF5 RANBP6 GSPT1 PAFAH1B2 BTAF1 PFKFB3 VDAC2 BLMH ARFGAP1 STOML2 DCTN1 DRAP1 UBA2 NFU1 RPA3 UQCRC2 FNDC3A RTCA AP1B1 RUFY1 GLS TTC4 S100A10 DYNLL2 DLGAP5 EXOSC5 NIBAN2 PRKACA TOMM70 SEPTIN7 HPRT1 DST PDLIM5 PRPF38A WDR26 HELLS MELTF PLEKHF2 ASMTL ALCAM QTRT2 PFN1 NCDN PRPS2 SOD1 POLR2G MCCC1 DDX27 FLII RBM17 COPG1 TOP2A TOP2B ATP5F1C HPCAL1 ACACA CSE1L NUDT5 PUM2 FN1 RFC2 APEH ASAH1 MGME1 TXNRD1 POTEF CTU1 CNPY2 GNB1 SHPK EPHA2 MSH6 RAVER1 RIPOR1 RPA1 ADSS2 RIDA PAK1IP1 PGP KIF14 CKAP2 TPP2 AP2A1 LMAN2 MED15 ARIH1 EIF2S1 STK3 TTI2 EZR NCAPD2 TXNDC9 IDH3A RAB3GAP2 PARP1 FTO USP7 ACTR1A ABCF1 SPATS2L MCM4 COG2 SPART TSPYL5 SYNE2 BAG5 PCBP2 NUDT3 KIFC1 ATXN2 GPS1 ST13 QTRT1 HPF1 CTNND1 ADAM10 EIF2B3 COPS4 MTHFD1L PIH1D1 SWAP70 EEF1D YARS2 EIF3L ACADVL SMCHD1 LIMA1 SMURF2 SUCLG1 BRCC3 PPID GOT1 HNRNPA1 FXR1 LDHA SIPA1 RBMS1 TSN DLGAP4 DNAJB4 PCBP1 HSDL2 FDPS GOT2 UTRN RAB4A DCTN2 SS18L2 NMNAT1 CENPU NABP2 RARS1 RPL9 COL1A1 ISCU GFPT1 CAMK2G PLCG1 PHF6 COA7 PRIM1 EIF4A3 KIF4A RBM19 CDC23 CNN3 PKP3 SERPINB2 SNRPC RECQL SND1 UBE2C NOA1 PLOD3 MED4 FKBP11 TAGLN NDUFS1 UFD1 CBX3 BLVRB PDHA1 CLPB SDHB PSMA7 LSM2 HNRNPH2 EPS15 VPS36 TM9SF4 AFG2B PTK7 OXSR1 PYCR2 STRBP PES1 SNU13 ALG5 FARSA ZMIZ2 CHRAC1 RPS4X NDRG3 ETFA GNL1 SNRPD2 ELOC MMUT VIM HMOX2 TIMM9 PPIG IPO7 PRIM2 UBE2M SAR1B AHCY HYOU1 WDR12 STUB1 RIMOC1 SF3A3 CSNK2B UQCRH KAT7 RPS20 HAT1 SLC7A6OS MRPL10 PRKAR1A UBE2D3 GTPBP4 PFDN5 HSPA1B FEN1 LSS RTN4 POLR2A GALNT2 RHOC MYOF DRG1 GSTO1 ABCF2 NUP205 METTL2B SLC25A24 GMEB1 ATP6V1G1 MCM5 PHIP SF3B1 TBC1D23 UBA6 PPM1A BUB1B PODXL HS2ST1 METTL13 S100A11 MMP24OS INTS1 VPS35 NEFH RHOA SNRNP40 CDC34 CWF19L1 MANF CPNE3 PSMC3 MTHFD2 PPTC7 DDX42 NUBP2 GNA11 ACAT2 ECD VPS51 ISOC2 CPOX DUT LMNA GSTM3 NUP98 PLEC FHL3 FAM114A2 COMMD4 FNTA SRP9 TRMT6 MPI TIMM17A HSP90AA1 RPL36 ESYT1 KTN1 RUVBL1 NSD2 CHCHD2 NT5E RAP1A EEF1A2 PIP4K2C GSK3B DENND4C RPS2 EIF3B MSH2 DBNL SRSF7 UROD NLE1 PSMG1 AGPAT5 CCNH AGRN LARP4 RPS6 RBL1 NME1 DYNC1LI1 LRPPRC KCTD10 EIF5A SEC63 ERP44 COPE DBN1 TMTC3 DPP3 CSK RBBP4 CRNKL1 KIF11 PA2G4 NDUFV2 RPL23 RPS14 TTLL12 EEF1B2 GRB2 PFAS KPNA6 NRDC MZT1 AFG3L2 BPTF POLR2D RAPH1 IVD NUDT4 ARL8B RIPK1 LRP1 CAND1 FUS FHL1 FKBP4 TALDO1 ALDH2 ILF3 ITGB1 GCLM OTUD6B AARS1 RSBN1 KIF22 GNA13 CTSD DAXX DMAC2 TCP1 POLR1A PPM1B LRRC59 XRN2 NUDCD1 PSMC5 CPSF3 ZMAT2 CHERP IPO4 PSMB1 MRE11 ILF2 CHD3 RPL14 PDS5A UBE2N EXOC1 BAZ1A MRPL21 JAG2 CKAP5 WARS1 SEPTIN6 GTF3C1 NSA2 CAT INA EIF2S3 CSPG4 DCTN3 NDUFB9 BSG LSM14A EXOC7 APP USP15 PELP1 ASF1B AIMP1 VAV2 SKP1 LONP1 PRORP CLASP1 NAMPT MOB4 EXOSC7 DIAPH1 BRAP GNPDA1 DNAJC7 CLIC2 SNW1 ASPM CS JUN ZRANB2 OSBPL9 LIG1 GLYR1 THOC2 DIS3L2 NUMA1 STAG1 NOP58 FLNA PAF1 UTP18 SLC44A2 DDX50 EPB41 NCKAP1 XRCC1 POLE TIMM13 ATP2A2 STAT1 FNBP1L ATP6V1B2 ADRM1 GBF1 DDX6 PCK2 SEPTIN10 RPL22 FKBP5 PPP1CB WDR43 SH3GL1 HAGH HADHB NDRG1 CFHR5 ABRACL BKGD CTPS1 FYCO1 FAM91A1 TXNDC17 CIT ACTR3 TMPO CHEK1 PSMC1 NUDC MCM6 VAPA DTD1 TRAF2 PLP2 SRPRA TFPI2 EIF3M ANP32E TSFM PEBP1 PTRHD1 ECI2 POGZ ACTR2 PRDX3 YTHDF3 DHX9 RACGAP1 EIF4G1 LIMS1 CAPG IPO8 CUL5 CBFB SSU72 SEPTIN8 PI4KA REXO4 CCT3 SYNCRIP PRDX4 HDGFL2 RBM10 NUP133 ARF4 CCT4 ANP32B MRPL15 FAHD1 DENR F3 VAPB U2AF1 DCK PITPNB TRIM25 THOC3 SGTA EIF3H TNPO1 LEMD3 RNF20 POLR1C STXBP6 DDX19B HNRNPD PCNA ACADM NUDT9 EPS8L2 AKAP12 HEATR3 UBE3C MTAP TM9SF3 DSP QDPR TEX30 SDE2 PDHX PSME1 RAB31 EIF3C DHX40 AVEN PSAT1 COMT PPIH HEATR1 GAPVD1 MYO1C LGALS3BP PELO GTF2I LAP3 SF3A1 TGM2 ABHD17B ECT2 EIF4H RFC5 PPP2CB PRKDC HSPA6 WNK1 HEXB SMAD2 SKA3 RBM8A KLHL7 NDC80 RTCB ATAD2 SRM TUBA1A SNRPD3 MYL12B ADH5 ATOX1 ZC3H13 NDUFAB1 TBC1D5 PDLIM4 MRPS18C ADD1 RPSA ATP6V0D1 MATR3 PM20D2 MRPS18B AGK MPRIP TOR1AIP2 EPB41L3 AP2B1 PPFIA1 LGALS8 RANBP2 PHF5A PLOD2 ERP29 ACIN1 NXF1 UBE2G2 IGF2R LETM1 HSPA4L USP5 PRMT5 FKBP10 CDK12 GTPBP3 ARFGEF2 ENO3 TFRC SUCLG2 DCTPP1 CSNK1A1 TPT1 ANXA2 PGRMC1 SMS PRDX5 CASP4 CCN1 SNRNP200 RRP8 PPP6C BOP1 SCRN1 DDX5 BCCIP AHNAK HNRNPUL2 TOPBP1 CSNK1D ME1 TRPC4AP PDXDC1 FDXR UBTF HNRNPK PRR11 TUBB4A TBC1D15 TRMT61A PGD LARP7 PML MAP2K2 ZFP36L1 ACSL3 SRRM2 MCAT HNRNPF SCCPDH FMNL3 RTKN OTUB1 ARF1 PPIL4 JUP GDA DARS2 CISD2 GNAQ MBNL2 PAFAH1B3 LDHB STIP1 SMYD5 CHCHD6 U2SURP ME2 ACBD3 POLR2I PSMD2 RPL30 RBM26 DHX37 SRSF6 MIER1 PPIE GNAS PSMD10 DNAJC13 PSMA6 LANCL2 SH2D4A FKBP8 EPRS1 PSMC6 PSMA3 TATDN1 WDR6 CD44 PPP1CA TIMM44 GAMT FAF1 EDC3 RAB21 EIF1B PEPD PRKAA1 ICAM1 WDR47 MRM3 CYB5R3 AP2A2 POLA1 GANAB PNPT1 SAAL1 HSPH1 VASP CDC40 ALDH7A1 HTATIP2 MSN SHCBP1 ELP1 RDX SRP19 DDX3X DSTN FBXO7 RPS26 XPO5 ZNF207 DOHH CNOT1 ACTB CLIC1 ZNHIT2 P4HA2 CAPN2 UQCRC1 SH3PXD2B KDSR ENO1 TRIM28 PGK1 BRD3 FERMT2 PRKAR2A HSP90AB1 TCEA1 STRN3 BCAS2 AP1G1 ACTN1 DIS3 GLO1 GORASP2 PLIN2 GPD1L NUP107 ANXA1 CCDC47 MRRF TBL3 ISYNA1 AK2 OGDH IL18 DYNC1H1 GNG12 AP3M1 STXBP3 AKR1A1 CCT7 SRSF1 PCYT1A CD320 DHRS1 TPX2 SRP72 SHMT1 RSBN1L NAPG REXO2 PPA2 ATP6V1A NAP1L4 CHLSN DIAPH3 ECI1 FHL2 RANGAP1 COX6B1 ENO2 RPS23 AIFM1 MED18 DCAF13 SMC2 SEPTIN11 TMX1 PLS3 GMPPA ATAD1 LAMC1 PNP PAXBP1 KRT7 GBE1 CFL2 ARL3 NR2F2 ETFB RMDN1 COPB2 DIMT1 ADK ID1 RHOT2 DNAL1 CALCOCO2 CD99L2 CAPZB FAHD2A KARS1 UMPS USO1 HNRNPA2B1 PBDC1 NRBF2 NOTCH2 DPYSL2 DDAH2 NSDHL NUP214 MRPL50 UBE4B ECM1 PHAX PPP4R2 TWF1 SS18 CUL3 ZW10 NTMT1 WWC1 CHCHD5 PDS5B ARID1A NUP88 OPTN GLMN RBM39 TTK IDH3G ELAC2 ACAD8 FAM114A1 SAFB ACAT1 PMPCB PRKCSH ANXA8L1 EIF4G2 NUP50 EIF4E IMPDH2 CZIB TLN2 HNRNPM GGCT RFC4 PIN1 BCLAF1 NELFCD AHCYL1 SMU1 CAND2 NSF FXR2 THTPA ZFAND1 EED HCCS AAMP THOC7 LOXL2 GART CNBP NUP85 MRTO4 PXN LARP4B RBP7 MASTL UBE2J1 ACP1 NIPSNAP1 ADAM9 PHF3 RAP1B TIMM8A HNRNPA3 LMNB1 CDC42 DDX46 CNOT12 RPS3A NASP EIF2A HDHD5 HBS1L NNMT PRPSAP1 UTP4 NIP7 PPP2R1A LAMB3 SEC24C LAS1L UBA3 DDAH1 NOTCH1 ALAS1 CFL1 CIAO1 ENAH RPN1 NAPA SNRPF PDIA6 XRCC5 PLAA CKAP4 EHD2 UBR2 HDAC2 PCIF1 CHORDC1 DKC1 MCCC2 CUL4B TARS1 FABP5 CTNNAL1 SEC61A1 SLIRP RRP1B ARHGEF1 UCHL5 PRKCI SPAG1 EIF3A RAN GNB2 LYPLA1 UBE2L3 CENPE UTP15 RPS5 CTNNBL1 ABCE1 SLC5A3 DNAJA1 MYO6 YTHDC2 UGGT1 UPF1 YWHAQ HMGCS1 DHX36 RRM1 SSB YWHAB RABL3 MKI67 CBR1 MAFF TIMCC POFUT1 NOP2 ACACB TAF6 GDI1 PEG10 ADISSP MGLL CANX UBE2V2 USP33 EIF6 XPOT PSMD6 EIF4A1 NAP1L1 ATP1A1 RGS10 SNX5 CHCHD3 RABGAP1 DR1 CIAO2B POLR1E ARHGAP17 TACO1 LUC7L AKR1B1 ETHE1 ZC3HAV1 RPAP3 GCC2 UFL1 PPM1G NMD3 MDC1 GMPR2 KDM3B SAE1 HELZ MTCH2 CBX5 PKN2 ACLY PRMT3 NAPRT RBBP7 CSTF2 CTSB LSM7 RBM42 MVP RANBP10 AIP PGAM1 TCF25 ACTN4 METAP1 SCFD1 PABPC4 NUP153 SCP2 UBE2J2 PRPF4 EHD1 DTYMK AKT2 SNRPB GIPC1 CELF1 VDAC1 PSMD13 RPLP0 RIC8A GMPPB PLCB4 CD9 MCTS1 PCBP4 ARPC3 MDH2 FLNC PRDX6 PAPOLA RPL11 PPP1R12A DDX39A IQGAP1 PLS1 MAP1B SAMM50 DOCK7 NDUFS8 LTA4H UBA1 SPTAN1 COPS7B EIF5B TOMM40 PAWR PSIP1 INCENP CUL2 ITGAV ILK COPS3 C12orf57 CSTF1 CPSF2 CLPTM1 SLC39A14 ERRFI1 ARIH2 GLOD4 MDN1 DNAJB1 TIAL1 RBM22 HNRNPAB PPP2R3A CLIP1 FAF2 THBS1 CUTA CPNE1 PSAP ITPA RAB7A FUBP1 VARS1 PTPN11 HSPA8 RABGGTA PTTG1IP ATP1B1 DHRS11 DDX1 CNTNAP1 ATXN10 PYCR3 MCM2 MPP7 SARAF TUBB2A PHGDH ARMC6 ETS1 EXOC6B LMCD1 LMO7 NUB1 WARS2 EIF3J VPS28 RNF114 PPP4R1 MAPRE1 BIRC2 MRPS35 MIX23 CSDE1 SNX9 STRAP PDLIM1 SLAIN2 MYH9 PIMREG MCM3 PPP1R14B XPNPEP1 GLB1 PCID2 GDAP2 TRIP12 ADAR SMC3 SEC23B UBR4 AURKA COTL1 LACTB2 KIF2A DPH5 RAB3GAP1 OGT ACTR10 EXOSC10 TAF7 ZNF428 TRIM33 CHD1 MRPL37 RBM25 NPC1 ASRGL1 HINT1 FRYL KIFBP NRBP1 AQR PRPF3 TBC1D2 TKT LAMTOR5 VKORC1L1 KPNA3 MYG1 CDK5 CERT1 RAD51AP1 PEF1 UCHL1 DDX21 NPC2 DOCK5 TJP1 UBL5 LSM14B PPP5C HNRNPLL RAC1 AHSG BOLA2 PNO1 ATIC KRT14 PARK7 GRN NECTIN2 SEPTIN9 CCT2 TRAPPC3 SQSTM1 RFTN1 TSLIG3A SLC25A10 UBA5 DDX52 SRP68 NSMCE2 SMAD4 C8orf82 PREP TUFM XPO7 LGMN MRPS6 SHMT2 TRIO STRIP1 TXN HSD17B4 PNKP LRBA PEAK1 EGFR PPP6R3 PAIP1 GRPEL1 CCT6A DLD BCL10 VCL NDUFA10 PRPF19 NUTF2 TSLIG3B TP53I3 LYN PSMB7 SMARCA1 PPA1 ADPGK SPATS2 GNL3 GPX1 ATP2C1 EIF1AD DAZAP1 ESD TWF2 TMOD3 CEBPZ MPHOSPH10 CCDC25 TASOR DNAJA2 TONSL METTL3 SAMHD1 CORO1B DNAJB11 TMED4 MGMT FKBP2 GDI2 PAPSS2 CAPN1 UBE2K TACC1 VPS29 TRIAP1 MAT2A MEMO1 FNDC3B GC TBC1D4 ERI1 DDB1 MED1 RBM14 KPNB1 TRRAP NUP62 CWC27 RAP1GDS1 KHSRP POP1 LRRC47 HDAC1 DCAF7 RNASEH2C GFM1 CAPNS1 CTBP2 TNPO2 RBBP9 LRRFIP1 COA6 FBL GET3 EIF2B4 SEC23IP RPS12 LYRM7 RANBP1 BACH1 OCIAD2 WDR73 PPP2R5E ERI3 BDH1 RPL3 CDC123 C1QBP HSPA5 ZC3HAV1L CD59 PAFAH1B1 TTC27 SIRT2 GNB4 PRDX2 CORO7 INTS13 AIMP2 TRIM32 ANXA3 GCDH RPP30 CAP1
Column: mmc2.xlsx-All_IDs-Gene_Symbol

Genes (290): LAMTOR5 CSRP1 YARS1 ANKHD1 PSME3IP1 ADD1 NUP153 RECQL SFN C1QBP MRE11 JPT2 RPS3A PRDX2 PLEC KPNB1 DUSP3 NECTIN2 MAPRE1 PXN PSMC6 GAPDH SART1 MYL12B NONO MRPL50 ZNRD2 RRP1B PLCB3 MAP4 TXNRD1 UBE2N TCERG1 AK1 ZMAT2 VCL KRT7 TAF15 MTHFD1 ACTB LMNA HDGFL2 SF3A1 TTC1 OTUB1 SEC63 GOLGA3 COL1A1 CNBP ERP29 TCEA1 TMPO EIF4B TPI1 EPRS1 ATP5F1C ARPC5 ALDOA HSPD1 DCTPP1 SRSF6 FUS MRPS7 HMGCS1 FLNB SPTBN1 PA2G4 ZYX CAST GRB2 VASP ALDH7A1 PAXBP1 ARFGAP1 UCHL5 GNA11 LIN7C RPA2 HSPA5 CNN3 HINT1 EIF4H ZC3H4 MRPS6 DPYSL2 LARP1 SAFB HYOU1 CHD4 NUMA1 EIF3G CTSC INA RABGGTA SNW1 RPL12 CLIC4 PDLIM5 PRRC2C PSMC4 ZC3H14 HMOX2 HDGF CAPNS1 NOP2 TUFM PRPF3 HSPH1 ENAH RGS10 HNRNPUL2 SEPTIN9 HSD17B10 LIMS1 DDX17 NUP98 YWHAQ UBE2V1 SRSF9 SOD1 MRPS18B AHNAK AKAP9 RTRAF DCTN4 ACTN1 RPS6 DHX9 RNF114 ANP32E CHRAC1 HSPA9 HNRNPA2B1 CLPB RPS20 GLO1 WARS1 CNPY2 LMNB1 ELOB MAT2A DTYMK CPSF6 ANXA6 AKAP12 NEMF SFPQ KTN1 THOP1 PSME1 RFTN1 PABPC4 NEFH TPX2 CTSZ HMBS NHP2 PDLIM1 PYCR2 PLIN3 EHD2 ATAD1 VDAC1 USO1 SUCLG2 ATOX1 TPM4 TPT1 EEF1B2 TACC1 DCTN3 MORC2 CSTF2 IMPDH2 PGK1 HSP90B1 THOC1 ANXA11 SNU13 RRS1 FRYL CBX5 CEBPB SLIRP HNRNPM SPTAN1 FLNC PGAM1 PSMC2 RFC1 YWHAB HNRNPA1 CHLSN CAPZB TOP1 VIM SMARCC2 POLR1C CTU1 ANXA2 PAPOLA EIF4G1 TUBB6 C12orf57 TLN1 SNAP23 LYRM7 PAWR RPLP0 KPNA6 PDHX ABRACL AXL OSBP UQCRC1 GPATCH8 PRP4K AK2 OPTN FAF2 HSPA8 TAGLN EEF2 HSPA6 LPP CORO1C PPM1G SEPTIN7 DSP LIMA1 SNRPC UCHL1 RRBP1 YWHAZ FLNA SRSF1 TBCB LRRFIP1 RPAP3 PGRMC1 RPS3 ADAR GDI2 PFN1 SRSF7 HNRNPH1 FUBP1 TRMT112 PCNA DNAJC9 METAP1 TP53BP1 CCT8 NUDC HNRNPR PSMC5 TUBB2A PSMA5 RHOA CDA MRPL1 RIDA SMC1A EEF1A1 PSMC1 EIF3D SNRPF PRDX5 RPL23 RBM8A TIMCC RPS21 TACC3 MYH9 ACBD3 ZNF428 SCP2 SH3GL1 WTAP ACIN1 VCP MAP1B SH3PXD2B GTF2I TUBB4A RPRD1B FARSA NASP EIF3H CLPX
Column: mmc2.xlsx-Oxidized-Gene_Symbol

Genes (175): NPEPPS PSMA7 UBE2D3 DCAF13 VKORC1L1 COX6B1 MTX2 ECD FLNA CTSC NAXE SQSTM1 LY6K ZC3HAV1L IPO5 EIF3M LRPPRC GPT2 TBC1D5 PSMA6 ANAPC4 ACSL3 DIS3 UBR4 HSPA6 PTGES3 PRKDC HNRNPL RAB7A CLTC WDR73 TUBB3 DBR1 MCM6 TTLL12 DNM2 GRSF1 NUB1 CDC123 DSTN TSLIG3A RNH1 HNRNPF MEMO1 EIF1 SEC23A EIF2B3 PA2G4 KCTD5 PPP2R1A PTPN1 GRN HSP90AB1 TXNDC5 GMPS UROD EEF1A2 RHOC POLD2 DHX36 MRRF LGALS3BP ENO3 PPA2 TUBA1A PWP1 EXOSC7 AIMP2 OAT PSMG1 TAF7 CASP6 SRI ECI1 GNB1 FKBP4 EIF4A1 P4HA2 DDX39A THUMPD1 TTC27 NOTCH2 NUDCD1 PPT1 PAPSS1 KARS1 CIAO1 PTK2 PPP1CA ME2 SMYD5 TRIM58 SRRT YWHAE EIF4G2 FAM91A1 HAT1 CALCOCO2 CSTF1 DENND4C VPS36 SDHB FDPS BANF1 TNPO1 MBNL2 PAICS ERI3 HNRNPLL NAA15 PCNA GDI2 ENO1 UPF1 AFG2B ACOT9 ASF1B UBA3 NDUFS8 RFC3 ARHGEF1 MMS19 TUBB4A ACO2 DNAJC10 KCTD10 SAE1 SORD TKT FHL2 NUBP2 SSRP1 HSPA4 SEC23B CAPN1 TARS1 PSIP1 VAV2 RBM22 SLC44A1 PELP1 FASN PUM2 HNRNPUL1 CLIC1 UQCRH MATR3 WDR77 HSPA1B CENPE ABHD10 DDX1 IARS1 CHEK1 SLC25A6 DDX5 USP7 ARMC6 RAVER1 CYRIB COPG1 ACSL4 EGLN1 HSPA4L ACP1 LYPLA1 XPO5 NIPSNAP1 HCCS SEPTIN7 SOD1 ADGRG6 INTS1 HNRNPA0 MGLL
Column: mmc2.xlsx-Reduced-Gene_Symbol

Genes (16): RSBN1L FAM114A2 DTD1 NRBF2 TSSC4 CMC4 GFRA1 SPARC AGRN LAMB1 LSM14B PRPS2 CDKN3 CMC1 HELLS GNB4
Column: mmc2.xlsx-Differential_redox_without_TP-Gene_Symbol

Paper: PMC10014232
